Source: Rummagene, which extracts columns of genes from supplementary tables. Genes are given as human symbols even where the study used another organism, and not in the table's order.

Genes (20): BBS9 C12orf57 C2 C3 C4A C5 C6 C7 C9 CD82 CKLF ID1 MIEN1 NUCLEOLIN PLAC8 POLR3F POLR3G POLR3H SUPT20H TBL1XR1
Column: spectrum.01561-24-s0001.pdf-1-Unnamed_0

Paper: PMC11960080
